Paper: PMC5987780
Source: Rummagene, which extracts columns of genes from supplementary tables. Genes are given as human symbols even where the study used another organism, and not in the table's order.

Column: v1.xml-Table_1-Transcription_factor
Genes (14): ATF3, CREB1, JUN, KLF6, KLF7, MYC, SMAD1, SMAD2, SMAD3, SOX11, SRF, STAT3, TP53, XBP1
